Gene lists read by software from the paper's tables and supplementary files (Rummagene). Names were converted to human gene symbols, whatever the organism studied; row order is not kept.

Genes (7): FH, CRP, SFXN1, CR1, C3, C4A, C5
Column: main.nxml--Assay; mmc1.docx-2-Assay; mmc1.docx-3-Assay; mmc1.docx-4-Assay
Caption: between FEP and control populations (controls, 36.22 μg/ml; FEP 30.29 μg/ml: p = 0.01 **Table 3**)  Complement analyte differences between first episode psychosis (FEP) and controls. Significance of differences was tested using the Mann-Whitney test. Variables significant at p = 0.05 are in bold and underlined. TCC; terminal complement complex; C1inh; C1 inhibitor; FB; Factor B; FH; Factor H; FHR125; Factor H related proteins 1, 2, and 5; CR1; complement receptor 1; CRP; C-reactive proteinMean (μg/ml)C1qC3C4C5FBFHC1inhProperdinFHR125TCCCR1CRP

Paper: PMC6406022
